Paper: PMC7689379
Gene lists read by software from the paper's tables and supplementary files (Rummagene). Names were converted to human gene symbols, whatever the organism studied; row order is not kept.

Column: main.nxml--Gene_symbol
Caption: in the Additional file. Some representative biomarker genes with their functions are listed in **Table 7**  Some representative SPTB biomarker genes with the summaries of their functionsASRGL1FADS2GOLGA7MCM2PLECVAMP2
Genes (6): ASRGL1, FADS2, GOLGA7, MCM2, PLEC, VAMP2
